Paper: PMC7818247
Source: Rummagene, which extracts columns of genes from supplementary tables. Genes are given as human symbols even where the study used another organism, and not in the table's order.

Column: PCMR-34-122-s005.xlsx-Sheet1-Supplemental_Table_2_List_of_melanoma-related_fitness_genes_in_haploid_cells_Blomen_et_al_2015
Caption: genes in the haploid cell line HAP1 and are not specific to melanoma (Table **S2**)  Table S2  Click here for additional data file
Genes (190): ALG13, ALG2, ANKRD18B, ARMC7, ATP6V0B, ATP6V0C, ATP6V1A, ATP6V1B2, ATP6V1G1, BUB3, CCT3, CDC123, CDC16, CDC23, CDC27, CDC5L, CDC7, CDK7, CDT1, CHAF1B, CHEK1, CHERP, CHMP4B, COPB1, COPB2, CTCF, DAD1, DBR1, DCTN6, DDB1, DDX49, DDX56, DHPS, DHX15, DNAJC17, DPH3, DTYMK, DUT, DUX4, DYNC1H1, EEF1A1, EEF2, EEF2KMT, EIF2S1, EIF2S3, EIF3A, EIF3E, EIF3F, EIF4A1, EIF5, ELP5, ESPL1, ETF1, FARSB, FBL, GINS2, GINS3, GPKOW, GPN3, GTPBP4, H3-3A, HAUS7, HNRNPC, HSPA5, INTS11, KIF11, KPNB1, KRT8, LSM2, LSM8, LUC7L3, MCM2, MED30, MED6, MMS22L, MPHOSPH10, MYC, NCAPG, NCBP2, NDC80, NEDD1, NHLRC2, NOL10, NPM1, NUP43, OR56A5, ORC6, OSGEP, PAK1IP1, PFDN2, POLR2L, PPIA, PRELID1, PRPF38A, PRPF38B, PSMA1, PSMA3, PSMA5, PSMA6, PSMA7, PSMB3, PSMB5, PSMB6, PSMC3, PSMD14, PSMD3, PSMD4, PSMD7, PSMG4, RAN, RBM17, RGPD6, RGPD8, RNGTT, RNPC3, RPL10A, RPL11, RPL12, RPL13, RPL13A, RPL15, RPL17, RPL18, RPL18A, RPL21, RPL23, RPL23A, RPL26, RPL27, RPL27A, RPL29, RPL31, RPL32, RPL37, RPL5, RPL9, RPLP0, RPLP2, RPP21, RPS11, RPS13, RPS19, RPS2, RPS20, RPS27A, RPS28, RPS3, RPS3A, RPS6, RPS8, RPS9, RPSA, RRM2, RSL24D1, SAP30BP, SBDS, SF1, SF3A1, SF3A2, SFPQ, SLU7, SMC2, SMC4, SMU1, SNAPC1, SNRPB, SNRPF, SRSF2, SRSF3, SRSF7, STRAP, SUPT5H, SYS1, TARS1, THAP1, THOC2, TOMM40, TRMT112, TSR2, TTC27, TXN, UTP4, VPS25, WBP11, WDR43, WDR75, WDR82, YRDC, ZNF718, ZRSR2

Column: PCMR-34-122-s007.xlsx-Sheet1-Supplemental_Table_4_Description_of_33_significant_fitness_genes_in_melanoma
Caption: SOX10, established as fitness genes for cells of the melanocytic lineage (Figure 1b, Table **S4**)  Table S4  Click here for additional data file
Genes (33): AHR, ARHGAP11A, BPTF, BRAF, CHMP4B, COASY, COP1, CRTC3, DUSP4, EGLN1, ELOA, FAM25C, FBXW11, FERMT2, GTF2H5, INTS12, IRF4, MAP2K2, MAPK1, MDM2, MITF, MTMR6, MUC12, NFATC2, PAX3, PEA15, PPM1G, PPP2R2A, SOX10, SOX9, TFAP2A, TXNL1, ZEB2
